Paper: PMC12246213
Gene lists read by software from the paper's tables and supplementary files (Rummagene). Names were converted to human gene symbols, whatever the organism studied; row order is not kept.

Column: 41467_2025_61625_MOESM3_ESM.xlsx-SD1_de_novo_and_dominant_dGVs-Unnamed_1
Genes (97): ACTB, ANK2, ANKRD11, ARID1B, ASXL1, BRAF, CACNA1C, CDK13, CDK8, CHD7, CHN1, COL6A3, COXFA4, CREBBP, CSNK2A1, CTNNB1, DDR2, DMXL2, DUSP6, EED, EEF2, EFTUD2, EHMT1, ELN, EP300, FCGR2B, FH, FLI1, FLRT3, FLT4, FOS, FOXC1, FOXF1, GABRD, GATA4, GCK, GJA1, GNE, HESX1, HIRA, ITGA8, JAG1, JMJD1C, KCNJ8, KCNQ1, KISS1R, KIT, KMT2D, KRIT1, LMX1B, LZTR1, MAPK1, MEIS2, MINPP1, MPL, MPO, MRAS, MSX1, MYL3, NAB2, NEDD4L, NF1, NOTCH1, NR5A1, NRAS, NSD1, PAFAH1B1, PBX1, PLN, PROC, PRPF31, PTEN, PTPN11, RAC1, RAF1, RASA2, RIT1, RREB1, SCN4B, SCNN1B, SETD5, SMAD3, SMAD6, SOS1, SUFU, TAB2, TBX2, TBX5, TERT, THPO, TP53, TSC1, UBE3A, WDR26, ZEB2, ZMIZ1, ZNF687

Column: 41467_2025_61625_MOESM3_ESM.xlsx-SD2_Biallelic_dGVs-Unnamed_1
Genes (98): ACAD9, AGRN, AHI1, ARHGAP31, ARSB, ARVCF, BAZ1B, BRCA1, CCDC174, CD19, CD96, CFTR, CHRNA7, COL1A2, COL3A1, COL6A3, CR2, CRB2, CUL7, DCC, DMRT3, DNAH1, DNAH11, DNAH5, DNAI1, DOCK6, DRC1, DRC4, DYM, DYNC2H1, DYSF, ERBB3, ERCC2, ERCC6, EVC, EVC2, FANCC, FANCF, FAT4, FLNB, FREM2, GCDH, GDF1, GLIS3, GPC6, GYG1, HBB, HEXB, HIRA, IFT140, IFT172, ITGA8, ITPA, KCNJ5, KIAA0753, LAMA2, LTBP4, LZTR1, MUC5B, MYBPC3, NDUFAF5, NEB, NPHP3, ODAD2, ODAD3, PCNT, PIBF1, PIGT, PKD1L1, PLD1, POLG, RBM8A, RNASEH2C, RREB1, RYR1, SH3PXD2B, SLC29A3, SLX4, SMPD1, SP110, SPEF2, SPEG, SPINK5, SYNE1, SYNE2, TBC1D24, TCIRG1, TCTN1, TF, THOC6, TMEM260, TRIP11, TSC2, VPS13B, WDR11, WDR19, XPC, ZNF469

Column: 41467_2025_61625_MOESM3_ESM.xlsx-SD3_Gene_lists-Supplementary_Data_3_Gene_lists
Genes (163): APBB1, ARID1A, ARID1B, ARID2, ARID4A, ARID4B, ASH1L, ASXL1, ATRX, ATXN7L3, BAG6, BAP1, BAZ1B, BAZ2A, BCOR, BPTF, BRD1, BRD3, BRD4, BRD9, BRMS1L, BRPF3, CABIN1, CARM1, CHD1, CHD2, CHD3, CHD4, CHD6, CHD7, CHD8, CREBBP, CTBP1, CTCF, CTNNB1, CTR9, CUL4B, CXXC1, DAPK3, DDB1, DNMT1, DNMT3A, DOT1L, EHMT1, EHMT2, ELP3, EP300, EP400, EPC1, EYA3, EZH2, HCFC1, HDAC1, HDAC2, HDAC3, HDAC5, HDAC7, HDAC9, HIRA, HLTF, HUWE1, JARID2, JMJD1C, JMJD6, KANSL1, KAT2A, KAT2B, KAT5, KAT6A, KAT6B, KAT7, KDM1A, KDM2A, KDM3A, KDM3B, KDM4A, KDM4B, KDM5A, KDM5B, KDM5C, KDM6B, KMT2A, KMT2C, KMT2D, KMT2E, KMT5B, LOXL2, MAP3K12, MBD3, MCRS1, MECP2, MED24, MTA1, MTA2, MTF2, MYC, NCOA1, NCOA2, NCOA3, NCOR1, NSD1, NSD2, NSD3, OGT, PBRM1, PER1, PHF2, PHF20, PHF21A, POGZ, PPP5C, PRDM2, PRDM6, PRKAA2, PRMT1, PRMT5, PSME4, RBBP4, RBM14, RERE, RNF20, RNF40, RTF1, RUVBL2, SALL1, SAP130, SCMH1, SETD2, SETD3, SETDB1, SFPQ, SIN3A, SIN3B, SKP1, SMAD4, SMARCA1, SMARCA2, SMARCA4, SMARCA5, SMARCB1, SMARCC1, SMARCC2, SMARCD1, SMARCD3, SRCAP, SUPT5H, SUPT6H, TET3, TLK2, TP53, TP63, TRIM37, TRRAP, UBE2B, UBN1, UBR2, UHRF2, USP15, USP16, WAC, WDR5, YEATS2, ZMYND11

Column: 41467_2025_61625_MOESM3_ESM.xlsx-SD3_Gene_lists-Unnamed_1
Genes (664): ABCG5, ABLIM3, ACTR3, ACTR3B, ACTR3C, ADCY3, ADCY5, ADGRV1, ADK, AHI1, AJUBA, AK1, AK2, AK7, AK8, AKAP9, ALMS1, ANK3, ANO2, ARF4, ARFGEF2, ARHGEF10, ARHGEF11, ARL13B, ARL2, ARL2BP, ARL3, ARL6, ASAP1, ASL, ATG14, ATG16L1, ATG5, ATG7, ATP2B2, ATP2B4, ATP6V0D1, ATP6V1B1, ATP6V1D, ATP8A2, ATXN10, AURKA, AVIL, B9D1, B9D2, BBIP1, BBOF1, BBS1, BBS10, BBS12, BBS2, BBS4, BBS5, BBS7, BBS9, BCAS3, BEST2, BEST4, BEX3, BNIP2, BRCA2, C2CD3, CACNA1F, CALCR, CAV1, CBY1, CBY3, CC2D2A, CCDC28B, CCDC39, CCDC40, CCNF, CCNO, CCP110, CCSAP, CDC14A, CDC14B, CDH1, CDH23, CDH3, CDK1, CDK2, CDK20, CDK5RAP2, CELSR2, CELSR3, CEP104, CEP135, CEP152, CEP162, CEP164, CEP19, CEP192, CEP20, CEP250, CEP290, CEP41, CEP63, CEP68, CEP70, CEP72, CEP76, CEP83, CEP89, CEP97, CETN1, CETN2, CETN3, CFAP100, CFAP20, CFAP221, CFAP410, CFAP418, CFAP52, CFAP70, CHD3, CHEK1, CHORDC1, CIMAP1A, CIMAP3, CKAP5, CLASP1, CLASP2, CLDN2, CLN3, CLPP, CLRN1, CNGA1, CNGA2, CNGA4, CNGB1, CNGB3, CNTLN, COBL, CPAP, CPLANE2, CRB2, CRB3, CROCC, CTNNB1, CTSH, DAW1, DCDC2, DISC1, DLL1, DMD, DNAAF1, DNAAF11, DNAAF19, DNAAF2, DNAAF3, DNAAF4, DNAAF5, DNAAF6, DNAH1, DNAH10, DNAH11, DNAH12, DNAH14, DNAH2, DNAH3, DNAH5, DNAH6, DNAH7, DNAI1, DNAI2, DNAI4, DNAL1, DNALI1, DND1, DPCD, DPH1, DPP3, DPYSL2, DRC1, DRC2, DRC4, DRC7, DRD1, DRD2, DRD5, DRP2, DVL1, DVL2, DYNC1H1, DYNC1I1, DYNC1LI1, DYNC2H1, DYNC2I1, DYNC2LI1, DYNLT1, DZIP1L, E2F4, EFHC1, ELMOD3, EMB, ENKUR, ENO4, ENPP2, EPS15, EVC, EVC2, EVI5L, EXOC3, EXOC3L4, EXOC4, EXOC5, EXOC6, EXOC6B, EYS, FAM161A, FBF1, FBXW5, FGF4, FGFR2, FIBP, FLII, FLNA, FLNC, FMR1, FNBP1L, FOXJ1, FUZ, FZD2, GALNT11, GAPDHS, GLI1, GLI2, GLI3, GLIS2, GMNN, GNAT1, GNAT2, GNG11, GNGT1, GPR161, GPR83, GRK3, GRK5, GRXCR1, GSK3B, GSN, GUCA1B, GUCA1C, HAP1, HAUS1, HAUS2, HAUS4, HAUS5, HAUS6, HAUS7, HAUS8, HDAC6, HEPACAM2, HK1, HNF1A, HNF1B, HSF1, HSPA8, HTR6, HTT, HYDIN, HYLS1, IER2, IFT122, IFT140, IFT172, IFT20, IFT22, IFT25, IFT27, IFT38, IFT43, IFT46, IFT52, IFT54, IFT56, IFT57, IFT70A, IFT74, IFT80, IFT81, IFT88, IGBP1, INHA, INPP5B, INPP5E, INTU, INVS, IPPK, IQCB1, IQUB, IRS1, JADE1, JAZF1, KCTD10, KIAA0586, KIF11, KIF13A, KIF17, KIF19, KIF23, KIF24, KIF27, KIF3A, KIF3B, KIF3C, KIF5C, KIF7, KIF9, KIFAP3, KIFC1, KLC2, KLC3, KNCN, LAMA5, LAMB1, LAMP1, LCA5, LLGL2, LRRC61, LZTFL1, MAK, MAL, MAP1LC3B, MAP1LC3B2, MAP2K1, MAPRE1, MCHR1, MCPH1, MEGF8, MERTK, MET, MKKS, MKS1, MLF1, MNS1, MYB, MYBL2, MYO15A, MYO3B, MYO6, MYO7A, MYOC, MYRIP, NAPEPLD, NAXE, NDC1, NDE1, NEDD1, NEK1, NEK2, NEK4, NEK8, NGFR, NHERF1, NIN, NINL, NME5, NME7, NME8, NOTCH1, NOTCH2, NOTO, NPHP1, NPHP3, NPHP4, NPRL2, NPY2R, NUBP1, NUP153, NUP205, NUP214, NUP35, NUP37, NUP62, NUP93, OCRL, ODAD1, ODAD2, ODAD3, ODF2, OFD1, ONECUT1, ONECUT2, ORC1, PACRG, PACRGL, PAFAH1B1, PAK5, PARD3, PARD6A, PCARE, PCDH15, PCM1, PCNT, PDE6A, PDE6B, PDE6D, PDE6G, PDZD7, PHLPP2, PIBF1, PIK3C3, PIK3R4, PKD1, PKD1L1, PKD2, PKD2L1, PKHD1, PKHD1L1, PLK1, PLK4, PMFBP1, PNLIPRP1, PNMA8B, POC1A, POC1B, POLN, POMK, PPEF2, PPP1CA, PPP1R12A, PPP1R9A, PRKAR2B, PRKCA, PRKCZ, PRKN, PROM1, PROM2, PRPH, PSEN1, PSEN2, PTCH1, PTGS1, PTPDC1, PTPN23, PTPRK, RAB10, RAB11A, RAB11FIP3, RAB17, RAB1A, RAB23, RAB27A, RAB3IP, RAB8A, RAB8B, RABEP1, RABGAP1, RABL2A, RABL2B, RAE1, RAN, RANBP1, RANBP10, RANBP3, RAPGEF4, RCSD1, RER1, RFX3, RFX4, RGS9BP, RHO, RILPL1, RILPL2, RNF38, RO60, ROPN1L, RP1, RP1L1, RP2, RPGR, RPGRIP1, RPGRIP1L, RPL10, RPL10L, RPL11, RPL13, RPL13A, RPL14, RPL18A, RPL19, RPL21, RPL23A, RPL24, RPL27, RPL28, RPL3, RPL30, RPL35, RPL4, RPL6, RPL7, RPL7A, RPL8, RPL9, RPS23, RPS6, RSPH1, RSPH10B, RSPH3, RSPH4A, RSPH9, RTTN, RUVBL2, SAC3D1, SASS6, SAXO6, SCLT1, SDCCAG8, SEH1L, SEPTIN12, SEPTIN6, SEPTIN7, SFI1, SGO1, SGSM3, SHANK2, SHH, SLC16A1, SLC26A3, SLC26A6, SLC47A2, SLIRP, SMO, SNAP25, SNX10, SNX15, SORD, SPA17, SPAG1, SPAG16, SPAG17, SPAG6, SPATA18, SPATA7, SPEF1, SPEF2, SPICE1, SPTBN5, SSNA1, SSTR3, SSX2IP, STARD10, STIL, STK36, STK38L, STOML3, STRC, STX3, SUFU, SUN1, SYNE2, TBC1D1, TBC1D10A, TBC1D10B, TBC1D10C, TBC1D14, TBC1D15, TBC1D16, TBC1D17, TBC1D19, TBC1D2, TBC1D20, TBC1D22A, TBC1D22B, TBC1D24, TBC1D2B, TBC1D30, TBC1D32, TBC1D5, TBC1D7, TBC1D9B, TBCC, TCTN1, TCTN2, TCTN3, TDRD1, TDRD5, TEKT1, TEKT2, TEKT3, TEKT4, TEKT5, TMEM138, TMEM17, TMEM216, TMEM231, TMEM237, TMEM67, TNPO1, TOPORS, TPPP2, TRAPPC10, TRAPPC3, TRAPPC9, TRIM32, TRIM37, TRIP11, TRPV4, TSC1, TSGA10, TSKU, TTBK2, TTC12, TTC21B, TTC29, TTC8, TTK, TTLL1, TTLL10, TTLL11, TTLL3, TTLL4, TTLL5, TTLL6, TTLL7, TTLL9, TUBA1A, TUBA1C, TUBA4A, TUBB2A, TUBB2B, TUBB3, TUBE1, TUBG2, TUBGCP2, TUBGCP3, TUBGCP4, TUBGCP5, TUBGCP6, TULP1, TULP3, UBE2B, UCP3, ULK4, UNC119, UNC119B, USH1C, USH1G, USH2A, USP33, USP6NL, UXT, VANGL2, VDAC3, VHL, VHLL, VKORC1L1, WDPCP, WDR1, WDR11, WDR19, WDR35, WHRN, WTIP, WWTR1, XPNPEP3, XRCC2, XRCC3, ZMYND10, ZNF143, ZNF423

Column: 41467_2025_61625_MOESM3_ESM.xlsx-SD3_Gene_lists-Unnamed_2
Genes (400): ACP6, ACTA2, ACTC1, ACVR1, ACVR2B, ACVRL1, ADAM17, ADAMTS10, AGGF1, AGMO, ALDH1A1, ALDH1A2, ALX3, AMER1, ANAPC10, ANGPT1, ANKRD1, APOBEC2, ARX, ASH1L, ASXL2, ATE1, ATIC, ATP1A2, ATP4A, ATP4B, ATRX, B3GLCT, BCL11A, BCL6, BCL9, BCOR, BICC1, BMP1, BMP10, BMP2, BMP4, BMP5, BMP6, BMP7, BMPR1A, BMPR1B, BMPR2, BRAF, BTC, BUB1B, CACNA1C, CBL, CCBE1, CCNQ, CCT4, CDC73, CDH2, CER1, CFC1, CFC1B, CHD1L, CHD7, CHD8, CHRAC1, CHRD, CITED2, CLDN7, CLUL1, COL18A1, COL2A1, COL3A1, COL6A1, COL6A2, CREBBP, CRELD1, CRHBP, CRIPTO, CRKL, CRX, CSRP1, CTNNA3, CTR9, CUL3, DAND5, DAPK3, DHCR24, DHCR7, DLL3, DMRT2, DOLK, DPM1, DPPA4, DTNA, DZIP1, ECE1, ECE2, EDN1, EDNRA, EED, EFNB2, EGFR, EHMT1, ELN, ENG, EP300, EPHB2, EPO, EPOR, ESCO2, ETS1, ETS2, EYA1, EZH1, FANCA, FANCB, FANCC, FANCD2, FANCE, FANCF, FANCG, FANCI, FANCL, FANCM, FBLN2, FBN1, FBN2, FGD1, FGF8, FGFR1, FLNB, FMO5, FOLR1, FOXA2, FOXC1, FOXC2, FOXF1, FOXH1, FOXL1, FOXL2, FOXP1, FOXP4, FTO, FURIN, G6PC3, GADL1, GATA4, GATA5, GATA6, GDF1, GJA1, GJA5, GJA8, GJA9, GJC1, GPC3, GPRC6A, HAND1, HAND2, HAS2, HBEGF, HCCS, HDAC1, HDAC5, HDAC9, HES1, HES4, HEY1, HEY2, HOPX, HOXA1, HOXA3, HRAS, HRG, HSPG2, HUWE1, ID2, IGFBP4, IGFBP5, IHH, INAVA, IRX4, ISL1, JAG1, JMJD6, KAT6A, KCNE1, KCNJ2, KCNQ1, KDM1A, KDM5A, KDM5B, KDM5C, KDM6A, KLF13, KMT2A, KMT2B, KMT2C, KMT2D, KMT2E, KMT5B, KRAS, LAMA1, LBR, LEFTY1, LEFTY2, LEMD3, LEO1, LLPH, LMNA, LPIN1, LRP2, LRP5, MAP2K2, MAPK9, MARK2, MAX, MCTP2, MED12, MED13L, MED20, MEF2A, MEF2C, MEN1, MEOX2, MESP1, MESP2, METTL16, MGAT1, MGAT2, MGP, MID1, MNDA, MSX1, MSX2, MYC, MYCN, MYH10, MYH11, MYH6, MYH7, MYOCD, NEFL, NF1, NFATC1, NFATC2, NFATC3, NFATC4, NIPBL, NKD1, NKX2-5, NKX2-6, NKX3-2, NODAL, NOTCH3, NOTCH4, NPPA, NR2F2, NRAS, NRG1, NRP1, NSD1, NSD2, NSD3, NSDHL, NTF3, NTRK3, NUB1, NUMBL, NUP188, OSR1, PAF1, PAPOLG, PAX3, PCMTD2, PCSK5, PCSK6, PDGFRA, PEX1, PEX10, PEX12, PEX13, PEX19, PEX2, PEX26, PEX3, PEX5, PEX6, PHC1, PHEX, PHYHD1, PITX2, PLAGL1, PPM1K, PPP3CA, PQBP1, PRDM9, PRKAB2, PRKAG2, PRKAR1A, PROX1, PTCH2, PTEN, PTPN11, RAF1, RAI1, RAI2, RAPGEF5, RARA, RBM10, RECQL4, REL, RFX2, RNF20, RNF40, ROCK2, ROR2, RPS19, RUNX2, RXRA, S100Z, SALL1, SALL4, SANBR, SDC2, SEMA3A, SEMA3C, SEMA3E, SESN1, SETBP1, SETD1A, SETD1B, SETD7, SH3PXD2B, SHOC2, SIX6, SLC29A3, SLC2A10, SMAD1, SMAD2, SMAD3, SMAD4, SMAD5, SMAD6, SMAD7, SMAD9, SMARCD3, SMYD3, SNAI1, SNX3, SOS1, SOX17, SOX2, SOX4, SOX7, SOX9, SRF, STRA6, SUPT3H, SUPT5H, SUPT6H, TAB2, TBX1, TBX20, TBX3, TBX5, TBXT, TCF21, TEAD1, TFAP2B, TGFB2, TGFBR1, TGFBR2, TLL1, TMBIM4, TNFRSF21, TP63, TSEN15, TWIST1, UBR1, UGDH, USP34, USP44, VCAM1, VCAN, VCL, VEGFA, VEGFC, VIT, VPS33B, WDR5, WNT3, WNT3A, XPO1, ZACN, ZEB2, ZFPM1, ZFPM2, ZIC3, ZNF480, ZNF528, ZNF534, ZNF610, ZNF638, ZNHIT3

Column: 41467_2025_61625_MOESM3_ESM.xlsx-SD3_Gene_lists-Unnamed_3
Genes (143): ACO2, ACTN1, AHNAK, AKAP8, ANLN, AP3B1, ARHGDIA, ASNSD1, BAHCC1, BCL2L11, BCL9, BECN1, CAND1, CCNG1, CCNL1, CDH3, CHD7, CNBD2, COLGALT1, COPG2, CPD, CPSF1, CUL3, DAPK3, DDR1, DGCR2, DHX30, DHX38, DSG2, DST, EFHD2, EIF3H, ELMO2, FADS3, FAM111A, FBLN2, FBN2, FOXM1, FREM2, FTSJ3, FYCO1, GANAB, GART, GLRX3, GRIP2, GSPT1, GTPBP1, GTPBP4, HEATR5B, HUWE1, IPO4, ITM2C, KANK1, KDM5A, KDM5B, KIAA0232, KLHL21, KMT2E, KMT5B, KPNA1, LAMA4, LAMA5, LAMB2, LAMC1, LIFR, LIG1, LOXL2, LRP1, LRPPRC, LZTR1, MAP2K7, MAPK8IP3, MINK1, MMP15, MYEF2, MYRF, N4BP1, NAA15, NAA38, NCKAP1, NDUFA13, NF1, NFE2L1, NISCH, NOP2, NUB1, NUCB1, NUP62, OBSCN, OS9, PAPOLA, PCDHGA2, PFKM, PHIP, PKP4, PLXNA1, POGK, POGZ, PPP1R12B, PRCP, PRP4K, PSMB1, QKI, RAB10, RAVER1, RNF20, RNF44, RRBP1, RUFY2, RYR2, SBNO1, SERINC4, SERPINH1, SETD5, SHANK3, SLC8A1, SMAD4, SNRNP200, SPARCL1, STAB1, SUPT16H, SUPT5H, TAX1BP1, TBC1D1, THOC2, TLN1, TOMM40L, TRIM41, TSC22D3, TSHZ1, TTN, TXNL1, UBE2B, UBR5, USP34, UTRN, WASHC5, WDR6, WWC2, YLPM1, ZC3H7B, ZCCHC24, ZNF326

Column: 41467_2025_61625_MOESM3_ESM.xlsx-SD3_Gene_lists-Unnamed_4
Genes (296): AGO1, AGO2, AGO3, AGO4, AKT1, AKT2, AMER1, AP2A1, AP2A2, AP2B1, AP2M1, AP2S1, APC, ARRB2, ASH2L, AXIN1, AXIN2, BCL9, BCL9L, BTRC, CALM1, CAMK2A, CAV1, CBY1, CCDC88C, CDC73, CHD8, CLTA, CLTB, CLTC, CREBBP, CSNK1A1, CSNK1E, CSNK1G2, CSNK2A1, CSNK2A2, CSNK2B, CTBP1, CTBP2, CTNNB1, CTNNBIP1, CUL1, CUL3, CXXC4, DAAM1, DACT1, DKK1, DKK2, DKK4, DVL1, DVL2, DVL3, EP300, FRAT1, FRAT2, FZD1, FZD2, FZD3, FZD4, FZD5, FZD6, FZD7, FZD8, GNAO1, GNAT2, GNB1, GNB2, GNB3, GNB4, GNB5, GNG10, GNG11, GNG12, GNG13, GNG2, GNG3, GNG4, GNG5, GNG7, GNG8, GNGT1, GNGT2, GSK3B, H2AB1, H2AC14, H2AC18, H2AC20, H2AC4, H2AC6, H2AC7, H2AJ, H2AX, H2AZ1, H2AZ2, H2BC1, H2BC11, H2BC12, H2BC12L, H2BC13, H2BC14, H2BC15, H2BC17, H2BC21, H2BC26, H2BC3, H2BC5, H2BC9, H3-3A, H3-4, H3C1, H3C15, H4C1, HDAC1, HECW1, ITPR1, ITPR2, ITPR3, KAT5, KLHL12, KMT2D, KREMEN1, KREMEN2, LEF1, LEO1, LGR4, LGR5, LGR6, LRP5, LRP6, MAP3K7, MEN1, MOV10, MYC, NFATC1, NLK, PARD6A, PDE6A, PDE6B, PDE6G, PFN1, PIP5K1B, PLCB1, PLCB2, PLCB3, PORCN, PPP2CA, PPP2CB, PPP2R1A, PPP2R1B, PPP2R5A, PPP2R5B, PPP2R5C, PPP2R5D, PPP2R5E, PPP3CA, PPP3CB, PPP3R1, PRICKLE1, PRKCA, PRKCB, PRKCG, PRKG1, PRKG2, PSMA1, PSMA2, PSMA3, PSMA4, PSMA5, PSMA6, PSMA7, PSMA8, PSMB1, PSMB10, PSMB11, PSMB2, PSMB3, PSMB4, PSMB5, PSMB6, PSMB7, PSMB8, PSMB9, PSMC1, PSMC2, PSMC3, PSMC4, PSMC5, PSMC6, PSMD1, PSMD10, PSMD11, PSMD12, PSMD13, PSMD14, PSMD2, PSMD3, PSMD4, PSMD5, PSMD6, PSMD7, PSMD8, PSMD9, PSME1, PSME2, PSME3, PSME4, PSMF1, PYGO1, PYGO2, RAC1, RAC2, RAC3, RBBP5, RBX1, RHOA, RNF146, RNF43, ROR1, ROR2, RPS27A, RSPO1, RSPO2, RSPO3, RSPO4, RUNX3, RUVBL1, RYK, SCRIB, SEM1, SFRP1, SFRP2, SKP1, SMARCA4, SMURF1, SMURF2, SNX3, SOST, SOX13, SOX17, SOX2, SOX3, SOX4, SOX6, SOX7, SOX9, SRY, TCF7, TCF7L1, TCF7L2, TERT, TLE1, TLE2, TLE3, TLE4, TLE5, TMED5, TNKS, TNKS2, TNRC6A, TNRC6B, TNRC6C, TRRAP, UBA52, UBB, UBC, USP34, USP8, VANGL2, VPS26A, VPS29, VPS35, WIF1, WLS, WNT1, WNT10A, WNT10B, WNT11, WNT16, WNT2, WNT2B, WNT3, WNT3A, WNT4, WNT5A, WNT5B, WNT6, WNT7A, WNT7B, WNT8A, WNT8B, WNT9A, WNT9B, XIAP, XPO1, YWHAZ, ZNRF3

Column: 41467_2025_61625_MOESM3_ESM.xlsx-SD3_Gene_lists-Unnamed_5
Genes (116): AK7, AK8, AK9, ANKEF1, APOB, ARMH1, ATF5, CAPN8, CAPS, CAPSL, CCDC13, CCDC170, CCDC181, CCDC39, CCDC57, CFAP144, CFAP157, CFAP210, CFAP251, CFAP43, CFAP45, CFAP52, CFAP57, CFAP58, CFAP65, CFAP73, CFAP77, CFAP91, CYB5D1, DAW1, DCDC2B, DNAAF1, DNAAF19, DNAAF3, DNAAF6, DNAH7, DNAI1, DNAI3, DNAI4, DNAI7, DRC1, DRC2, DRC3, DRC9, ECT2L, EFCAB6, EFHB, EFHC1, EFHC2, ELF3, ENKUR, ENO4, ERCC8, FAM228A, FBXO36, FKBP5, GFPT1, GJA9, GMNC, HDHD3, HYDIN, IFT172, IQCH, IQUB, ISG15, KATNAL2, KIF17, KIF6, LRP2BP, LRRC34, LRRC71, LRRIQ1, LRTOMT, MFAP4, MORN3, MPC2, NEK8, NME5, ODAD1, ODAD2, ODAD3, OGDHL, PAX8, PDLIM2, PIH1D2, PPP1R42, RD3, RERG, RIBC1, RSPH14, RSPH3, SESN1, SLC14A1, SLC14A2, SPA17, SPACA9, SPAG17, SPAG6, SPATA17, SPATA18, SPEF1, SPEF2, STK33, TBATA, TBC1D32, TEKT1, TEKT4, TMEM107, TPPP3, TTC12, TTLL6, ULK4, WDR27, ZBBX, ZC2HC1C, ZMYND10

Column: 41467_2025_61625_MOESM3_ESM.xlsx-SD3_Gene_lists-Unnamed_6
Genes (129): ADAM10, ADAM17, AGO1, AGO2, AGO3, AGO4, APH1A, APH1B, ARRB1, ARRB2, B4GALT1, CCNC, CCND1, CDK8, CNTN1, CREBBP, CUL1, DLK1, DLL1, DLL4, DNER, DTX1, DTX2, DTX4, E2F1, E2F3, ELF3, EP300, FBXW7, FURIN, H2AB1, H2AC14, H2AC20, H2AC4, H2AC6, H2AC7, H2AJ, H2AX, H2AZ1, H2AZ2, H2BC1, H2BC11, H2BC12, H2BC13, H2BC14, H2BC15, H2BC17, H2BC21, H2BC26, H2BC3, H2BC5, H2BC9, H3-3A, H3C1, H4C1, HDAC1, HDAC10, HDAC11, HDAC2, HDAC3, HDAC4, HDAC5, HDAC6, HDAC7, HDAC8, HDAC9, HES1, HES5, HEY1, HEY2, HEYL, HIF1A, ITCH, JAG1, JAG2, KAT2A, KAT2B, LFNG, MAML1, MAML2, MAML3, MAMLD1, MFNG, MIB1, MIB2, MOV10, MYC, NCOR1, NCOR2, NCSTN, NEURL1, NEURL1B, NOTCH1, NOTCH2, NOTCH3, NOTCH4, NUMB, POFUT1, POGLUT1, PRKCI, PSEN1, PSEN2, PSENEN, RBX1, RFNG, RPS27A, RUNX1, RUNX3, SIRT6, SKP1, SNW1, ST3GAL3, ST3GAL4, ST3GAL6, TBL1X, TBL1XR1, TFDP1, TFDP2, TLE1, TLE2, TLE3, TLE4, TNRC6A, TNRC6B, TNRC6C, TP53, UBA52, UBB, UBC

Column: 41467_2025_61625_MOESM3_ESM.xlsx-SD3_Gene_lists-Unnamed_7
Genes (447): AAMP, ABI1, ABI2, ACTB, ACTG1, ADAM10, ADAM12, ADAP1, ADCYAP1, ADCYAP1R1, ADORA2A, AHCYL1, AKT1, AKT2, AKT3, ALK, ANOS1, AP2A1, AP2A2, AP2B1, AP2M1, AP2S1, APH1A, APH1B, APOE, ARC, AREG, ARF6, ARHGEF7, ASCL1, ATF1, ATF2, ATP6AP1, ATP6V0A1, ATP6V0A2, ATP6V0A4, ATP6V0B, ATP6V0C, ATP6V0D2, ATP6V0E1, ATP6V0E2, ATP6V1A, ATP6V1B2, ATP6V1C1, ATP6V1C2, ATP6V1E1, ATP6V1E2, ATP6V1F, ATP6V1G1, ATP6V1G2, ATP6V1G3, ATP6V1H, AXL, BAIAP2, BAX, BCAR1, BDNF, BRK1, CALM1, CD274, CDC37, CDC42, CDH5, CDK5, CDK5R1, CDK5R2, CILP, CLTA, CLTC, CMA1, COL11A1, COL11A2, COL1A1, COL1A2, COL24A1, COL27A1, COL4A1, COL4A2, COL4A3, COL4A4, COL4A5, COL5A1, COL5A2, COL5A3, COL6A3, COL6A5, COL6A6, COL9A1, COL9A2, COL9A3, CREB1, CRK, CSK, CSN2, CTNNA1, CTNND1, CUL5, CXCL12, CYBA, CYBB, CYFIP1, CYFIP2, DIAPH1, DLG4, DNAL4, DNM1, DNM2, DNM3, DOCK1, DOCK3, DOCK7, DUSP3, DUSP4, DUSP6, DUSP7, EGF, EGR1, EGR2, EGR3, EGR4, ELK1, ELMO1, EPGN, EPN1, EPS15L1, ERBB2, ERBB3, ERBB4, ERBIN, EREG, ESR1, ESRP1, ESRP2, F3, FER, FES, FGF1, FGF10, FGF16, FGF17, FGF18, FGF19, FGF2, FGF20, FGF22, FGF23, FGF3, FGF5, FGF6, FGF7, FGF9, FGFBP1, FGFBP2, FGFBP3, FGFR3, FGFR4, FGFRL1, FLRT1, FLRT2, FLRT3, FLT1, FLT3, FLT3LG, FLT4, FN1, FOS, FOSB, FOSL1, FRS2, FRS3, FYN, GAB1, GAB2, GABRA1, GABRB1, GABRB2, GABRB3, GABRG2, GABRG3, GABRQ, GALNT3, GFAP, GGA3, GRAP, GRAP2, GRB10, GRB2, GRB7, GRIN2B, GTF2F1, GTF2F2, HGF, HGFAC, HGS, HIF1A, HNRNPA1, HNRNPF, HNRNPH1, HNRNPM, HPN, HSP90AA1, HSPB1, ID1, ID3, ID4, IGF1, IGF1R, IGF2, IL2RG, INS, INSR, IRS2, IRS4, ITCH, ITGA2, ITGA3, ITGAV, ITGB1, ITGB3, ITPR1, ITPR2, ITPR3, JAK2, JAK3, JUNB, JUND, JUP, KDR, KIDINS220, KIT, KITLG, KL, KLB, LAMA2, LAMA3, LAMB3, LAMC2, LAMC3, LCK, LRIG1, LYL1, LYN, MAP2K5, MAPK1, MAPK11, MAPK12, MAPK13, MAPK14, MAPK3, MAPK7, MAPKAP1, MAPKAPK2, MAPKAPK3, MATK, MDK, MEF2D, MEMO1, MKNK1, MLST8, MMP9, MST1, MST1R, MTOR, MUC20, MXD4, NAB1, NAB2, NCBP1, NCBP2, NCF1, NCF2, NCF4, NCK1, NCK2, NCKAP1L, NCSTN, NEDD4, NELFB, NGF, NOS3, NRG2, NRG3, NRG4, NRP2, NTF4, NTRK1, NTRK2, PAG1, PAK1, PAK2, PAK3, PDE3B, PDGFA, PDGFB, PDGFC, PDGFD, PDGFRB, PDPK1, PGF, PGR, PIK3CA, PIK3CB, PIK3R1, PIK3R2, PIK3R3, PLAT, PLCG1, PLG, POLR2A, POLR2B, POLR2C, POLR2D, POLR2E, POLR2F, POLR2G, POLR2H, POLR2I, POLR2J, POLR2K, POLR2L, PPP2CA, PPP2CB, PPP2R1A, PPP2R1B, PPP2R5D, PRDM1, PRKACA, PRKACB, PRKACG, PRKCB, PRKCD, PRKCE, PRR5, PSENEN, PTBP1, PTK2, PTK2B, PTK6, PTN, PTPN1, PTPN12, PTPN18, PTPN2, PTPN3, PTPN6, PTPRJ, PTPRO, PTPRS, PTPRU, PTPRZ1, PXN, RAB4A, RAB4B, RAC1, RALA, RALB, RALGDS, RANBP9, RAP1A, RAP1B, RAPGEF1, RASA1, RBFOX2, REST, RHOA, RICTOR, RIT1, RIT2, RNF41, ROCK1, RPS27A, RPS6KA1, RPS6KA2, RPS6KA3, RPS6KA5, RRAD, S100B, SGK1, SH2B2, SH2B3, SH2D2A, SH3GL1, SH3GL2, SH3GL3, SH3KBP1, SHB, SHC1, SHC2, SHC3, SOCS1, SOCS6, SPARC, SPHK1, SPINT1, SPINT2, SPP1, SPRED1, SPRED2, SPRY1, SPRY2, SRC, STAM, STAM2, STAT1, STAT3, STAT5A, STAT5B, STAT6, STMN1, STUB1, TCF12, TCIRG1, TEC, TGFA, THBS1, THBS2, THBS3, THBS4, THEM4, TIA1, TIAL1, TIAM1, TLR9, TNS3, TNS4, TPH1, TRIB1, TRIB3, UBA52, UBB, UBC, USP8, VAV1, VAV2, VAV3, VEGFB, VEGFD, VGF, VRK3, WASF1, WASF2, WASF3, WWOX, WWP1, YAP1, YES1, YWHAB

Column: 41467_2025_61625_MOESM3_ESM.xlsx-SD3_Gene_lists-Unnamed_8
Genes (427): A2M, ACAN, ACTN1, ADAM10, ADAM12, ADAM15, ADAM17, ADAM19, ADAM8, ADAM9, ADAMTS1, ADAMTS14, ADAMTS16, ADAMTS18, ADAMTS2, ADAMTS3, ADAMTS4, ADAMTS5, ADAMTS8, ADAMTS9, AGRN, ANGPT1, ANGPT2, ANGPT4, APOB, ARHGEF18, ASPN, ATP1B1, ATP1B2, ATP1B3, BAMBI, BCAN, BGN, BMP1, BMP10, BMP2, BMP4, BMP7, BSG, CAPN1, CAPN10, CAPN11, CAPN12, CAPN13, CAPN14, CAPN15, CAPN2, CAPN3, CAPN5, CAPN6, CAPN7, CAPN8, CAPN9, CAPNS1, CAPNS2, CASK, CASP3, CAV1, CBL, CD151, CD177, CD2, CD244, CD44, CD47, CD48, CD58, CD74, CD84, CD99, CD99L2, CDH1, CEACAM1, CEACAM3, CEACAM5, CEACAM6, CEACAM8, CGN, CMA1, COL10A1, COL11A1, COL11A2, COL12A1, COL13A1, COL14A1, COL15A1, COL16A1, COL17A1, COL18A1, COL19A1, COL1A1, COL1A2, COL20A1, COL21A1, COL22A1, COL23A1, COL24A1, COL25A1, COL26A1, COL27A1, COL28A1, COL2A1, COL3A1, COL4A1, COL4A2, COL4A3, COL4A4, COL4A5, COL4A6, COL5A1, COL5A2, COL5A3, COL6A1, COL6A2, COL6A3, COL6A5, COL6A6, COL7A1, COL8A1, COL8A2, COL9A1, COL9A2, COL9A3, COLGALT1, COLGALT2, COMP, CRTAP, CTRB1, CTRB2, CTSB, CTSD, CTSG, CTSK, CTSL, CTSS, CTSV, CXADR, DAG1, DCN, DDR1, DDR2, DMD, DMP1, DOK2, DSPP, DST, EFEMP1, EFEMP2, ELANE, ELN, EPCAM, ESAM, F11R, F2, FBLN1, FBLN2, FBLN5, FBN1, FBN2, FBN3, FCAMR, FCER1G, FGA, FGB, FGF2, FGG, FKBP1A, FMOD, FN1, FURIN, FYN, GAS6, GDF5, GLG1, GP6, GPC1, GRB14, GRB2, GRB7, GYPA, GYPB, GYPC, HAPLN1, HRAS, HSPG2, HTRA1, IBSP, ICAM1, ICAM2, ICAM3, ICAM4, ICAM5, IGLL1, INPP5D, ITGA1, ITGA10, ITGA11, ITGA2, ITGA2B, ITGA3, ITGA4, ITGA5, ITGA6, ITGA7, ITGA8, ITGA9, ITGAD, ITGAE, ITGAL, ITGAM, ITGAV, ITGAX, ITGB1, ITGB2, ITGB3, ITGB4, ITGB5, ITGB6, ITGB7, ITGB8, JAM2, JAM3, KDR, KLK2, KLK7, KLKB1, KRAS, L1CAM, LAMA1, LAMA2, LAMA3, LAMA4, LAMA5, LAMB1, LAMB2, LAMB3, LAMC1, LAMC2, LAMC3, LCK, LOX, LOXL1, LOXL2, LOXL3, LOXL4, LRP4, LTBP1, LTBP2, LTBP3, LTBP4, LUM, LYN, MADCAM1, MAG, MATN1, MATN3, MATN4, MERTK, MFAP1, MFAP2, MFAP3, MFAP4, MFAP5, MIF, MMP1, MMP10, MMP11, MMP12, MMP13, MMP14, MMP15, MMP16, MMP17, MMP19, MMP2, MMP20, MMP24, MMP25, MMP3, MMP7, MMP8, MMP9, MTMR4, MUSK, NCAM1, NCAN, NCSTN, NEDD4L, NEDD8, NID1, NID2, NRAS, NRXN1, NTN4, OLR1, OPTC, P4HA1, P4HA2, P4HA3, P4HB, PARD3, PARD6A, PCOLCE, PDGFA, PDGFB, PHYKPL, PICK1, PIK3CA, PIK3CB, PIK3R1, PIK3R2, PLCG1, PLEC, PLG, PLOD1, PLOD2, PLOD3, PMEPA1, PPIA, PPIB, PPIL2, PPP1CA, PPP1CB, PPP1CC, PPP1R15A, PRKCA, PRKCZ, PROC, PROCR, PROS1, PRSS1, PSEN1, PSG1, PSG11, PSG2, PSG3, PSG4, PSG5, PSG6, PSG7, PSG8, PSG9, PTPN11, PTPN6, PTPRS, PXDN, RHOA, RPS27A, SCUBE1, SCUBE3, SDC1, SDC2, SDC3, SDC4, SELE, SELL, SELP, SELPLG, SERPINE1, SERPINH1, SH3PXD2A, SHC1, SIRPA, SIRPG, SLC16A1, SLC16A3, SLC16A8, SLC3A2, SLC7A10, SLC7A11, SLC7A5, SLC7A6, SLC7A7, SLC7A8, SLC7A9, SMAD2, SMAD3, SMAD4, SMAD7, SMURF1, SMURF2, SOS1, SPARC, SPN, SPP1, SRC, STRAP, STUB1, TEK, TGFB1, TGFB2, TGFB3, TGFBR1, TGFBR2, THBD, THBS1, TIMP1, TIMP2, TLL1, TLL2, TMPRSS6, TNC, TNFRSF10A, TNFRSF10B, TNFRSF10D, TNN, TNR, TNXB, TPSAB1, TRAPPC4, TREM1, TSPAN7, TTR, UBA52, UBB, UBC, UBE2M, UCHL5, USP15, VCAM1, VCAN, VPREB1, VPREB3, VTN, XPO1, YES1, ZFYVE9
